Source: Rummagene, which extracts columns of genes from supplementary tables. Genes are given as human symbols even where the study used another organism, and not in the table's order.

Genes (5): C2, C3, C4A, C5, C6
Column: 41598_2022_Article_8257.nxml--Criteria; 41598_2022_Article_8257.nxml--Unnamed_10; 41598_2022_Article_8257.nxml--Unnamed_0
Caption: obtained spherical fuzzy weights of each criterion were calculated and are shown in Table **10**  The spherical weights from the SF-AHP model\documentclass[12pt]{minimal} \usepackage{amsmath} \usepackage{wasysym} \usepackage{amsfonts} \usepackage{amssymb} \usepackage{amsbsy} \usepackage{mathrsfs} \usepackage{upgreek} \setlength{\oddsidemargin}{-69pt} \begin{document}$$\mu$$\end{document}μC1C2C3C4C5C6

Paper: PMC8917154
